Gene lists read by software from the paper's tables and supplementary files (Rummagene). Names were converted to human gene symbols, whatever the organism studied; row order is not kept.

Genes (165): ABLIM2 ACSL4 ADAMTS19 ADAMTS9 ADORA1 ALS2CL ANXA2 ARHGAP23 ARHGAP28 ARHGEF26 ARHGEF3 ARMH4 ARRDC4 ATP10A CA10 CACNA1D CBLB CCBE1 CCDC85C CCDC91 CDC14A CDC42EP3 CDH3 CEACAM19 CERS6 CLIC5 CLIP4 COL4A3 COL4A4 CORO2B CPNE8 CR1 CRACD DACH1 DACH2 DCDC2 DCN DENND2B DOCK5 DPP6 DST DYNC1I1 EXPH5 F3 FGF1 FMN2 FRY FYN GRIK2 GRK5 HLF HPGD HTRA1 IL1RAP ILDR2 INTS12 IQCJ-SCHIP1 IQGAP2 ITGA3 ITGB6 ITGB8 KCND3 KCNIP4 KIRREL1 KITLG KLF7 KLHL29 KLHL42 LARGE1 LINC02798 LMX1B LRRC2 MAGI2 MAP1B MAP6 MEGF11 MFHAS1 MGAT5 MMS22L MSRB3 MYO1B MYO1E NALF1 NDNF NEBL NECAB1 NFASC NKD1 NPAS3 NPHS1 NPHS2 NPNT NTNG1 PALS1 PAPPA2 PARD3B PARD6G PCOLCE2 PDLIM2 PLA2R1 PLCE1 PLEKHG1 PMEPA1 PODXL PPFIA4 PRDM5 PTGER4 PTPRD PTPRO PTPRQ RAPGEF5 RERG RETREG1 RIPOR1 ROBO2 RYR3 SALL3 SAMD5 SBSPON SEMA5A SERPINI2 SNCA SNX25 SPATA13 SPOCK1 SPOCK2 SPP1 SRGAP1 SRGAP2 SRGAP2B SRGAP2C ST3GAL6 ST6GALNAC3 SULF1 SYNJ2 SYNPO TBC1D9 TCF7L1 TENM2 TENM3 TESC TGFBR3 TJP1 TMCC3 TMEM150C TMEM266 TMOD1 TRAM2 TRIB2 TRPC6 TSHZ3 TSPAN2 TTLL7 TUSC3 TYRO3 UNC5C VEGFA VTI1A WDR49 WIPF3 WT1 XKR4 ZBTB7C ZDHHC6 ZNF804A
Column: 41592_2024_2586_MOESM4_ESM.xlsx-Sheet1-Proteinuria_postive_signature

Genes (117): A2M ABCC3 ADGRB3 ADGRL4 AFAP1L1 AFAP1L2 ANKS1B ANXA2 AQP2 ARHGAP26 ARHGAP31 ATP8B1 BBOX1 BICD1 BMPR1B CACNA1C CALCRL CHN1 CHRM3 CIITA CPNE4 CRYBG1 CSMD1 CYYR1 DISC1 DOCK9 EBF1 EFNB2 EHD4 ELMO1 EMCN EML1 ENG ENTPD1 EPAS1 ERG ETS1 ETS2 EXOC3L2 EYA4 FAR2 FBXL7 FLRT2 FLT1 FYN GFOD1 GNA14 GPM6A HECW2 HEG1 HIVEP3 IFI44 IL1RAPL2 IL4R ITGB6 KALRN KCNIP4 KCTD8 KDR KSR2 LDB2 MACC1 MEIS2 NALF1 NAV1 NOSTRIN NOTCH4 NRG3 PAPPA PCDH17 PCDH7 PDGFD PECAM1 PGAP1 PGM5 PITPNC1 PKIA PLEKHG1 PLPP1 PREX2 PRKCH PTER PTPRB PTPRE PTPRM RAMP3 RAPGEF4 RAPGEF5 RASAL2 RASSF9 RBMS3 RIMBP2 ROR2 SCNN1G SEMA6A SH3BP5 SH3RF3 SHANK3 SLC30A8 SLC5A8 SLC7A13 SLC9A4 SLCO2A1 ST6GAL1 ST6GALNAC3 STIM2 TCF4 TCF7L1 TEK TGFBR2 TLL1 TMPRSS4 TMTC2 TNNI3K XAF1 ZEB1 ZNF521
Column: 41592_2024_2586_MOESM5_ESM.xlsx-immune_positive_signature-Immune_postive_siganture

Genes (270): A2M ABO ADAM22 ADAMTSL1 ADCY1 ADGRB3 ADGRF1 ADGRF5 ADGRL2 ADGRL4 AFAP1L2 AKT3 AMOTL1 ANGPT1 ANKRD44 APCDD1L ARHGAP18 ARHGAP28 ARHGAP31 ARHGEF3 ARL15 ARRB1 ARSJ ASAP1 ATP6V0D2 ATP6V1C2 ATP6V1G3 ATP8B1 BARX2 BICD1 BMPR1B BMPR2 C12orf75 CACNA1C CADPS2 CALB1 CALCRL CD34 CDH13 CEACAM1 CELF2 CHN1 CHRM3 CHST11 CLNK CMTM8 CNGA1 CPAMD8 CRHBP CRYBG1 CSGALNACT1 CWH43 CYYR1 DCDC2 DDX60 DISC1 DMRT2 DOCK10 DOCK4 DOP1B DPY19L2 DYSF EBF1 EDARADD EFNB2 EHD4 ELK3 ELMO1 EMCN EML1 ENG EPAS1 EPS8 ERG ETS1 EXOC3L2 EYA3 EYA4 FAM110B FAM13C FAM241A FAR2 FAT4 FGD3 FGD5 FGF12 FLI1 FLRT2 FLT1 FMNL3 FYB2 FYN GALNT17 GATA2 GATA3 GFOD1 GIMAP8 GNA14 GNAQ GPRC5B GRIP1 HDAC7 HECW2 HEPACAM2 HIVEP3 HMBOX1 HMGCS2 HS6ST3 HSD11B2 HSPG2 IFI44 IFI44L IGFBP5 IL18 IL4R IQCK IQSEC1 IQUB ITGA8 ITIH5 JAM3 KALRN KCNC4 KCNIP1 KCNIP4 KDR KIF26B KIT KLF7 KLHL5 LDB2 LEF1 LGALS3 LHFPL6 LIMA1 LIMCH1 LIMS2 MAGI1 MAML3 MAP2 MAP4K4 MAPRE3 MBOAT1 MCC MDFIC MEIS2 MID1 MOCOS MPPED2 MTHFD1L NALF1 NAV1 NCALD NHSL1 NHSL2 NLRC5 NOD1 NOTCH4 NPNT NRXN3 NTN1 NXN NXPH2 OSMR PACRG PAK5 PARP14 PARVB PCDH7 PCED1B PDE1C PDE4D PDGFD PECAM1 PGM5 PHACTR2 PIK3C2B PIK3C2G PIK3R3 PIP4K2A PKIA PLCG2 PLLP PLPP1 PLPP4 PODXL PREX1 PREX2 PRKCH PRTG PSD3 PTBP3 PTGFR PTPRB RALBP1 RAMP3 RAPGEF4 RAPGEF5 RARB RASAL2 RASGRF2 RASSF9 RBMS3 RCAN2 RHBG RHCG ROR2 RPH3AL RUNX1T1 SCIN SCN2A SCN3A SCNN1B SCNN1G SEC14L1 SEMA3C SEMA6A SERPINB6 SGK1 SH3RF3 SHE SHOC1 SIPA1L2 SLC26A7 SLC38A1 SLC38A11 SLC38A4 SLC4A1 SLC4A9 SLC8A1 SLC9A2 SLC9A4 SLCO2A1 SMAD6 SMAD9 SNED1 SNTB1 SNTG1 SOX5 SPIRE1 SPTBN2 SRGAP2 SRGAP2C ST6GAL1 ST6GALNAC3 STIM1 STIM2 SUSD1 SYK SYNE1 SYT17 TANC2 TCF4 TCF7L1 TEK TMEM117 TMEM178A TMTC1 TMTC2 TOP6BL TOX3 TSPAN5 TSPAN7 UBE2QL1 VEGFC VWA5B1 XAF1 ZEB1 ZNF208 ZNF423
Column: 41592_2024_2586_MOESM5_ESM.xlsx-metabolic_positive_siganture-metabolic_positive_signature

Genes (378): ABCA2 ABCB1 ABHD17A ABI3 ACOT7 ACTN4 ADAM8 ADAMTS10 ADCY7 ADCY9 ADGRG1 ADGRG5 ADRB2 AGAP1 AGTRAP AKAP5 AKR1C3 ANXA4 AOAH APMAP APOBEC3G APOBR ARHGAP10 ARHGAP18 ARHGEF12 ARHGEF28 ARK2C ARRB1 ARSD ATP8A2 ATP8B4 ATP9A AXIN1 B3GAT1 B4GALT5 B4GALT6 BATF BFSP1 BHLHE40 BNC2 C11orf21 C12orf75 C1orf21 C4orf50 CACNA2D2 CALHM2 CAPN15 CARNS1 CASTOR2 CCDC102A CCL3 CCL4 CCL5 CD160 CD244 CD300A CD38 CD8A CEP78 CFAP97D2 CHN2 CHST12 CHST2 CHSY3 CIMAP2 CLIC3 CMKLR1 COL13A1 COL6A2 COLGALT2 CRIM1 CST7 CTBP2 CTSC CTSW CX3CR1 CXCR2 CYBRD1 DAB2 DAPK2 DCBLD1 DGKK DGKQ DIP2A DLG5 DMWD DOCK5 DRAXIN DTHD1 DYSF EBF4 EFHD2 EFNA5 ELF4 ELOVL6 ENC1 ENPP4 ENPP5 EOMES EPB41L4A EPDR1 EPHX4 ERBB2 F2R FADS1 FADS2 FANCA FASLG FAT4 FBXO6 FCER1G FCGR3A FCHO2 FCRL3 FCRL6 FEZ1 FGFBP2 FGL2 FGR FLNA FOSL2 FRMD4B FRMPD3 G6PD GAB3 GALNT3 GAS7 GFI1 GFOD1 GIPR GK5 GLB1L2 GML GNAL GNGT2 GNLY GNPTAB GOLGA8N GOLIM4 GOLM1 GPR141 GSE1 GZMA GZMB GZMH HAVCR2 HDGFL3 HEATR9 HOPX HOXC4 HSH2D HYDIN IGFBP7 IL12RB1 IL18RAP IL2RB ITGAL ITGAM ITGAX ITPRIPL1 JAKMIP1 JAKMIP2 KEAP1 KHDC1 KIAA1671 KIF19 KIFC3 KIR2DL1 KIR2DL3 KIR3DL1 KIR3DL2 KLRC1 KLRC2 KLRC3 KLRC4 KLRC4-KLRK1 KLRD1 KLRF1 KLRK1 LAG3 LATS2 LDB2 LGR6 LILRB1 LIMK1 LINGO2 LITAF LLGL2 LPCAT1 LRFN2 MAP3K10 MATK MCTP2 METRNL MGAM MLC1 MVD MXRA7 MYBL1 MYO1F MYO1G MYO3B MYO6 NACC2 NBEAL2 NCALD NCAM1 NCKAP1 NCR1 NECTIN1 NFIL3 NINL NKG7 NLRP2 NMUR1 NOTCH1 NPC1 NTNG2 NUAK1 NUMBL OASL OPHN1 OSBPL5 OSBPL7 PAFAH2 PALLD PDE4A PDGFD PDGFRB PDZD4 PHLDB2 PIF1 PIK3R3 PLAAT3 PLD1 PLEK PLEKHF1 PLEKHG3 PLOD1 PODN POFUT4 PPM1L PPP1R14C PPP2R2B PRF1 PROK2 PRR5 PRR5-ARHGAP8 PRR5L PRSS23 PSTPIP2 PTCH1 PTGDR PTGDS PTPN12 PTPN18 PTPN22 PTPRE PTPRG PXN PYHIN1 RAB11FIP5 RAB27B RANBP17 RAP1GAP2 RAP2A RASGEF1A RASSF1 RASSF4 RBFOX3 RDH10 RGS17 RGS3 RGS9 RHOBTB3 RIN3 RNF166 RORB RUNX3 S100B S1PR5 SAMD3 SASH3 SATB2 SBK1 SCD5 SCN8A SESN2 SGCD SGSM1 SH2D1B SH2D2A SH3BP2 SH3RF2 SIGLEC7 SIGLEC9 SLA2 SLAMF7 SLC14A1 SLC15A4 SLC16A6 SLC1A7 SLC25A20 SLC27A3 SLC35G2 SLC4A4 SLC4A8 SLCO4C1 SLFN13 SOX13 SPECC1 SPIRE1 SPN SPON2 SSBP3 SSBP4 SSX2IP ST3GAL4 ST8SIA6 STARD9 STOM STXBP6 STYK1 SUSD1 SYNE1 SYNGR1 SYT11 SYTL2 SYTL3 TBKBP1 TBX21 TESC TFDP2 TGFBR1 TGFBR3 TIGIT TKTL1 TM4SF19 TM6SF1 TMCC3 TMEM244 TMEM255A TMEM273 TNFRSF1A TNFRSF1B TNFSF14 TOGARAM2 TOX TPST2 TRPC3 TRPM2 TSEN54 TSHZ3 TSPAN2 TSPAN32 TSPOAP1 TTC16 TTC22 TTC38 TYROBP UCK2 USP28 VANGL1 VCL VIPR2 VSTM4 WIPI1 YES1 YPEL1 ZBP1 ZEB2 ZFPM1 ZFYVE28 ZNF365 ZNF595 ZNF600 ZNF683 ZSCAN9
Column: 41592_2024_2586_MOESM6_ESM.xlsx-Sheet1-Aging_postively_related_signature

Genes (44): ARID1A ASH1L ATAD2 ATAD2B BAZ1A BAZ1B BAZ2A BAZ2B BPTF BRD1 BRD2 BRD3 BRD4 BRD7 BRD8 BRD9 BRDT BRPF1 BRPF3 BRWD1 BRWD3 CECR2 CREBBP EP300 KAT2A KAT2B KMT2A NF1 NF2 PBRM1 PHIP RB1 SMARCA2 SMARCA4 SP100 SP110 SP140 TAF1 TRIM24 TRIM28 TRIM33 TRIM66 ZMYND11 ZMYND8
Column: 41592_2024_2586_MOESM7_ESM.xlsx-SSK_mouse-Gene_symbol

Genes (47): ARID1A ASH1L ATAD2 ATAD2B BAZ1A BAZ1B BAZ2A BAZ2B BPTF BRD1 BRD10 BRD2 BRD3 BRD4 BRD7 BRD8 BRD9 BRDT BRPF1 BRPF3 BRWD1 BRWD3 CECR2 CREBBP EP300 KAT2A KAT2B KMT2A NF1 NF2 PBRM1 PHIP RB1 SMARCA2 SMARCA4 SP100 SP110 SP140 SP140L TAF1 TAF1L TRIM24 TRIM28 TRIM33 TRIM66 ZMYND11 ZMYND8
Column: 41592_2024_2586_MOESM7_ESM.xlsx-SSK_human-Gene_Symbol

Paper: PMC12165859
